Source: Rummagene, which extracts columns of genes from supplementary tables. Genes are given as human symbols even where the study used another organism, and not in the table's order.

Genes (8): ARL13B BBS2 BBS5 IFT140 IFT52 IFT81 IFT88 INPP5E
Column: v1.xml-Table_3-Antibody

Paper: PMC7057911
